Paper: PMC4580981
Gene lists read by software from the paper's tables and supplementary files (Rummagene). Names were converted to human gene symbols, whatever the organism studied; row order is not kept.

Column: ncomms9019-s6.xlsx-Supplementary_Data_5-Unnamed_4
Caption: Supplementary Data 5Expression quantitative trait loci (eQTLs) at PBC risk loci
Genes (26): ORMDL3, PAM, TRAFD1, IRF5, CCL20, PSMD3, GSDMB, DEXI, DGKQ, PDGFB, ZPBP2, MED24, MANBA, CISD2, KRT222, CSF3, ALDH2, PLCL2, CTBP1, SYNGR1, CCDC88B, GSDMA, IL12A, PGAP3, MACIR, IKZF3

Column: ncomms9019-s4.xlsx-Supplementary_Data_3-Unnamed_6
Caption: Supplementary Data 3Regulatory feature variants at PBC risk loci
Genes (15): NAB1, CLEC16A, TNFRSF1A, PLCL2, RAD51B, CCL20, LBH, DENND1B, IKZF3, CCDC88B, EXOC3L4, CXCR5, DGKQ, IL12B, SYNGR1

Column: ncomms9019-s5.xlsx-Supplementary_Data_4-Unnamed_9
Caption: Supplementary Data 4Methylation quantitative trait loci (mQTLs) at PBC risk loci
Genes (31): DENND1B, PLEKHG6, GSDMB, CAPSL, TMEM39A, SERBP1, MYBPC2, PLCB3, EXOC3L4, NAB1, IL12A, IKZF3, TNFRSF1A, IRF5, ATXN2, IL33R, CLEC16A, MACIR, KCP, ZPBP2, GRB7, CCDC88B, PNMT, RAD51B, FOXR1, POGLUT1, ERBB2, SYNGR1, BAD, PLCL2, UGT3A1

Column: ncomms9019-s3.xlsx-Supplementary_Data_2-Unnamed_7
Caption: Supplementary Data 2Most-likely causal variants (‘candidate variants') at PBC risk loci
Genes (26): EXOC3L4, CXCR5, BRAP, UGT3A1, CLEC16A, IRF5, CCL20, MANBA, RAD51B, SPIB, CCDC88B, TYK2, CD80, PLCL2, NAB1, TIMMDC1, IKZF3, LBH, SYNGR1, TNPO3, GRB7, DGKQ, CAPSL, IL12RB2, DENND1B, TNFRSF1A

Column: ncomms9019-s3.xlsx-Supplementary_Data_2-Unnamed_8
Caption: Supplementary Data 2Most-likely causal variants (‘candidate variants') at PBC risk loci
Genes (15): ATXN2, MYBPC2, RAD51B, NAB1, CAPSL, DENND1B, MACIR, SERBP1, EXOC3L4, IL12A, CLEC16A, IL33R, SYNGR1, PLCL2, FOXR1
